Gene lists read by software from the paper's tables and supplementary files (Rummagene). Names were converted to human gene symbols, whatever the organism studied; row order is not kept.

Genes (30): ACAT2, RAB27B, WNT5A, STEAP1, HAS2, COL8A1, HMGCS1, HMGCR, PLOD2, TPM1, NAMPT, PAPPA, FGF7, NETO2, HIF1A, BMP2, IDI1, CCN4, PID1, CEMIP2, ADAM12, TFRC, BMP6, STEAP2, GPAM, ACSL4, INHBA, TRPA1, STARD4, MMP1
Column: nutrients-14-01099.nxml--ENSEMBL; nutrients-14-01099.nxml--Gene
Caption: expression patterns associated with CM. The EGCG inhibited the genes assigned to cluster 5 (**Table 1**)  The effect of EGCG(epigallocatechin gallate) over Cluster 5 genes upregulated by the TNBC secretomeINHBAPLOD2HAS2NAMPTTRPA1HMGCS1MMP1IDI1RAB27BCCN4STEAP2STARD4GPAMACAT2NETO2PID1BMP6STEAP1CEMIP2HMGCRWNT5APAPPABMP2COL8A1TPM1ACSL4FGF7TFRCHIF1AADAM12

Paper: PMC8912398
